Paper: PMC10949767
Source: Rummagene, which extracts columns of genes from supplementary tables. Genes are given as human symbols even where the study used another organism, and not in the table's order.

Column: 12929_2024_1019_MOESM1_ESM.pdf-2-Target
Genes (18): CTHRC1 COL5A2 COL1A1 TAB2 CERT1 COL27A1 COL4A2 FNDC3B COL4A1 IL10 COL4A6 SMAD2 COL1A2 COL3A1 COL14A1 LRFN4 COL9A1 FNDC3A
